Paper: PMC11357614
Source: Rummagene, which extracts columns of genes from supplementary tables. Genes are given as human symbols even where the study used another organism, and not in the table's order.

Column: pharmaceutics-16-00981.nxml-Table_2-Antigen
Genes (7): KLRB1 MRC1 PTPRC CD8A CD4 CD19 CD86
